Paper: PMC7366671
Source: Rummagene, which extracts columns of genes from supplementary tables. Genes are given as human symbols even where the study used another organism, and not in the table's order.

Column: 41598_2020_Article_68609.nxml--Oligonucleotide_codename
Caption: The originally selected d(CGATATCG)**2**  The dinucleotide step preferences of C-1305. The entries in bold represent the intercalation sites unambiguously identified on the basis of the NMR spectra while the remaining ones were inferred through the joint analysis of the entire dataset as described in the “Results” and “Discussion”D1D2D3D4D5D6D7D8D9D10D11D12D13
Genes (7): ACKR2 CENPX DIO2 DIO3 MAB21L3 UBA7 USE1
